Paper: PMC7610690 (part 2 of 3)
Gene lists read by software from the paper's tables and supplementary files (Rummagene). Names were converted to human gene symbols, whatever the organism studied; row order is not kept.

Column: EMS85527-supplement-Supplementary_tables.xls-Supplementary_Table_4-Unnamed_62
Caption: cancer, which shows long latency periods before relapse27 (Fig. 3d – genes listed in **Supplementary Table 1**)
Genes (21): F3 TGFB2 RGS5 CCNY FOXQ1 NRAP CSNK2A1 TPPP STX3 SF3B6 SOX9 RFC5 FBXO21 PFKFB3 DPP10 CSNK1A1 MEIS2 HSF2BP MATN3 PBLD KRT15

Column: EMS85527-supplement-Supplementary_tables.xls-Supplementary_Table_4-Unnamed_63
Caption: cancer, which shows long latency periods before relapse27 (Fig. 3d – genes listed in **Supplementary Table 1**)
Genes (20): TGM2 DTL PHLDB1 PAX8 GUK1 SDHAF2 CSTF1 ACLY RCSD1 TRAF3IP3 IL11 HERC3 ETS1 ORC1 SEMA3D G0S2 KIF11 SMOX FEN1 FHIP2A

Column: EMS85527-supplement-Supplementary_tables.xls-Supplementary_Table_4-Unnamed_64
Caption: cancer, which shows long latency periods before relapse27 (Fig. 3d – genes listed in **Supplementary Table 1**)
Genes (20): PKIA LURAP1L ADPRS DARS1 CCNB1 FNBP1L FGF9 GJB3 SLIT2 RFWD3 COL1A1 SMAD3 THBS1 PPP2CA BIRC5 INPP4B SAMD4A NFKB2 TRA2A FOXF2

Column: EMS85527-supplement-Supplementary_tables.xls-Supplementary_Table_4-Unnamed_65
Caption: cancer, which shows long latency periods before relapse27 (Fig. 3d – genes listed in **Supplementary Table 1**)
Genes (20): GJB5 TYW5 APOBEC3B MCHR1 TFDP1 SMPDL3A CXCL2 CRABP2 CLCN7 DBR1 JAG1 AARS2 FGFR3 CEP55 PHLDB1 PLK3 THBS1 TK1 WNT2 MYEOV

Column: EMS85527-supplement-Supplementary_tables.xls-Supplementary_Table_4-Unnamed_66
Caption: cancer, which shows long latency periods before relapse27 (Fig. 3d – genes listed in **Supplementary Table 1**)
Genes (20): SOBP TGFBR1 GHR SEC14L1 PPP1R13L PMEL GK KIF15 CD69 CGGBP1 TNNT2 DBT SEMA4C MXD1 TOP3A MIEN1 JUN CLTC ZBED2 CDCA7

Column: EMS85527-supplement-Supplementary_tables.xls-Supplementary_Table_4-Unnamed_67
Caption: cancer, which shows long latency periods before relapse27 (Fig. 3d – genes listed in **Supplementary Table 1**)
Genes (20): TNS1 KIF4A SEMA5B RDH10 JUNB GLTP DAB2 TGFB3 OGA CAMK2B CRACD PGK1 AMIGO2 WWC1 ADAMTS1 NDUFA6 DDB1 LIN7B CYTH1 TCN1

Column: EMS85527-supplement-Supplementary_tables.xls-Supplementary_Table_4-Unnamed_68
Caption: cancer, which shows long latency periods before relapse27 (Fig. 3d – genes listed in **Supplementary Table 1**)
Genes (18): COL1A1 RIMS2 COPB2 CSF2 ASNS CEP78 GTPBP2 CD24 CTNNB1 EPB41L4B PTH TMED10 DDX17 ZNF165 SLC25A22 KCTD11 JAG1 TOP2A

Column: EMS85527-supplement-Supplementary_tables.xls-Supplementary_Table_4-Unnamed_69
Caption: cancer, which shows long latency periods before relapse27 (Fig. 3d – genes listed in **Supplementary Table 1**)
Genes (18): TSPAN3 PLD1 DDX31 REEP1 METTL1 ZNF385B SLC2A12 RGS7 GBX2 TXNDC17 PVRIG ZFAND5 SIAH2 HR CDC123 KLF7 UGGT2 FGFBP1

Column: EMS85527-supplement-Supplementary_tables.xls-Supplementary_Table_4-Unnamed_70
Caption: cancer, which shows long latency periods before relapse27 (Fig. 3d – genes listed in **Supplementary Table 1**)
Genes (18): BRCA2 AKR1C4 HK2 SQSTM1 RNF8 HSD3B1 DNMT1 IL7R ZNF703 ADGRG2 ING1 KRTAP2-3 S100A9 AURKA DDX5 DUSP6 RARA BMP4

Column: EMS85527-supplement-Supplementary_tables.xls-Supplementary_Table_4-Unnamed_71
Caption: cancer, which shows long latency periods before relapse27 (Fig. 3d – genes listed in **Supplementary Table 1**)
Genes (18): TGM4 LAMC2 GINS2 FRY FAM222A KDELR3 DDX54 SCN2B MEF2C PLAA HPSE RASL10A WTIP GPR88 PTP4A1 EME1 FMN2 CCNL1

Column: EMS85527-supplement-Supplementary_tables.xls-Supplementary_Table_4-Unnamed_72
Caption: cancer, which shows long latency periods before relapse27 (Fig. 3d – genes listed in **Supplementary Table 1**)
Genes (18): COL6A3 PELI1 HERPUD1 ATP13A3 SLC38A1 TMEM258 POLA2 PRLR UBE2C GINS1 LARP1B DYM RBMS1 INPP5D SEMA4B DERL2 TGM2 HRAS

Column: EMS85527-supplement-Supplementary_tables.xls-Supplementary_Table_4-Unnamed_73
Caption: cancer, which shows long latency periods before relapse27 (Fig. 3d – genes listed in **Supplementary Table 1**)
Genes (18): NADK MTREX HMOX1 RHOB EPB41L5 RETREG1 ACVR1 IER3 GINS2 TMEM171 LBH VPREB1 EBF1 PPM1G STC1 SULF2 BMPR1B DHX9

Column: EMS85527-supplement-Supplementary_tables.xls-Supplementary_Table_4-Unnamed_74
Caption: cancer, which shows long latency periods before relapse27 (Fig. 3d – genes listed in **Supplementary Table 1**)
Genes (17): ITGA5 SERPINE1 IGFBP3 ZNF367 GAPDH BIRC3 DNAJB4 SYVN1 MRPS23 PIP4P1 LIMA1 FCMR C1S LEF1 IL11 LIMS1 TMEM214

Column: EMS85527-supplement-Supplementary_tables.xls-Supplementary_Table_4-Unnamed_75
Caption: cancer, which shows long latency periods before relapse27 (Fig. 3d – genes listed in **Supplementary Table 1**)
Genes (16): SMG8 DNAJC8 TIMM8B LMCD1 NFATC3 CTH LYAR DNAJC12 SYN1 CAPN9 NRP1 CREBRF SGK1 ZWINT IL13RA2 SOX11

Column: EMS85527-supplement-Supplementary_tables.xls-Supplementary_Table_4-Unnamed_76
Caption: cancer, which shows long latency periods before relapse27 (Fig. 3d – genes listed in **Supplementary Table 1**)
Genes (17): DTL DNMT3A PFKFB4 CENPA NT5DC4 IL1A MME NPY2R SKIL SLC25A25 FOXC1 PXYLP1 SPRR1A TTC23 RPS19BP1 SPINK1 TOMM34

Column: EMS85527-supplement-Supplementary_tables.xls-Supplementary_Table_4-Unnamed_77
Caption: cancer, which shows long latency periods before relapse27 (Fig. 3d – genes listed in **Supplementary Table 1**)
Genes (18): CD14 FST LUZP1 SEMA4D DDX18 FZD2 ALDH3A1 EBNA1BP2 SLC17A3 SRGN ASF1B IL1B DNAJB9 CDK13 ZC3H12A ANKRD13C SMIM43 PUM3

Column: EMS85527-supplement-Supplementary_tables.xls-Supplementary_Table_4-Unnamed_78
Caption: cancer, which shows long latency periods before relapse27 (Fig. 3d – genes listed in **Supplementary Table 1**)
Genes (17): YAE1 ROS1 MCL1 FGFR2 COL19A1 NPR3 DDX11 MANEAL ADIPOR2 SMAD7 PLK1 CXCL8 EEF1A1 PHB1 LIPG ALG13 DAB2

Column: EMS85527-supplement-Supplementary_tables.xls-Supplementary_Table_4-Unnamed_79
Caption: cancer, which shows long latency periods before relapse27 (Fig. 3d – genes listed in **Supplementary Table 1**)
Genes (17): PML WTIP SEC61G THEMIS2 ZNF296 EEF1B2 PI3 NAV1 LMBR1 SMOX BTG1 SOX8 METRNL MAD2L1 RASEF INPP1 ENC1

Column: EMS85527-supplement-Supplementary_tables.xls-Supplementary_Table_4-Unnamed_80
Caption: cancer, which shows long latency periods before relapse27 (Fig. 3d – genes listed in **Supplementary Table 1**)
Genes (18): SMTN SLC35G1 KRT81 MFHAS1 HGF EEF2 CELF2 KYNU TNS2 IRX3 B3GALNT1 GOPC PNPLA8 ABI3BP SPATA22 CCNE2 NOP16 EDA

Column: EMS85527-supplement-Supplementary_tables.xls-Supplementary_Table_4-Unnamed_81
Caption: cancer, which shows long latency periods before relapse27 (Fig. 3d – genes listed in **Supplementary Table 1**)
Genes (18): PPP1R3C DHRS9 CDC20B ZYG11B IFNA21 ITGA2 EIF2S2 BRCA2 SAC3D1 GABARAPL1 WNT10A EIF3B SMURF1 CDK1 SNRNP200 MRTFA PRR16 TRIB1

Column: EMS85527-supplement-Supplementary_tables.xls-Supplementary_Table_4-Unnamed_82
Caption: cancer, which shows long latency periods before relapse27 (Fig. 3d – genes listed in **Supplementary Table 1**)
Genes (17): EIF3A GTPBP8 FAM111B ITPR3 TWSG1 FOXQ1 HAPLN3 PDZK1IP1 CDC45 MT1F ELOA IGFBP3 PAX4 FGF8 MYO10 SNAI1 CCDC43

Column: EMS85527-supplement-Supplementary_tables.xls-Supplementary_Table_4-Unnamed_83
Caption: cancer, which shows long latency periods before relapse27 (Fig. 3d – genes listed in **Supplementary Table 1**)
Genes (18): DSCC1 SERPINB3 DCBLD1 SPHK1 EIF3B FRAT1 PTPRE EGR1 LDHA NAV1 PCDH11Y BMPR1A JUNB FADS2 GJA5 CDH3 KLK11 COL1A1

Column: EMS85527-supplement-Supplementary_tables.xls-Supplementary_Table_4-Unnamed_84
Caption: cancer, which shows long latency periods before relapse27 (Fig. 3d – genes listed in **Supplementary Table 1**)
Genes (18): HTR2B SLC33A1 SPSB1 TBC1D24 SSR1 KCNK1 NFIL3 RBM8A STUM CHN2 AZGP1 PLA2G4A FZD1 ACLY EIF4A2 NCOR2 THBS1 DNAJB12

Column: EMS85527-supplement-Supplementary_tables.xls-Supplementary_Table_4-Unnamed_85
Caption: cancer, which shows long latency periods before relapse27 (Fig. 3d – genes listed in **Supplementary Table 1**)
Genes (17): OVOL2 KCNN4 GCH1 TYMS NEDD9 FADS1 SSBP3 KRT16 CDCA2 TEAD4 PRR16 EIF5A BTG2 PSMA5 CYP3A43 ZBTB16 LSM7

Column: EMS85527-supplement-Supplementary_tables.xls-Supplementary_Table_4-Unnamed_86
Caption: cancer, which shows long latency periods before relapse27 (Fig. 3d – genes listed in **Supplementary Table 1**)
Genes (18): TNS3 DCAF8 ADAMTS1 CLCN6 ARHGAP25 GKAP1 NBEAL1 SRP54 POMP TBC1D2B NGF RFC3 LMNB1 ELK4 HNRNPD FASN TCF21 SLCO2B1

Column: EMS85527-supplement-Supplementary_tables.xls-Supplementary_Table_4-Unnamed_87
Caption: cancer, which shows long latency periods before relapse27 (Fig. 3d – genes listed in **Supplementary Table 1**)
Genes (18): PDE4DIP SLC25A1 MAST4 CLSPN C12orf76 GLRB TBL1Y ELP4 RHOV NKX3-1 SSX3 ENO3 SEMA4G COX5B NUDT15 GPATCH4 STAT5A STARD8

Column: EMS85527-supplement-Supplementary_tables.xls-Supplementary_Table_4-Unnamed_88
Caption: cancer, which shows long latency periods before relapse27 (Fig. 3d – genes listed in **Supplementary Table 1**)
Genes (17): EPRS1 DKC1 VAMP4 HMGA2 GALNT15 CLIC5 ALYREF CUL7 ROBO1 KDM6B PLA2G2A MOAP1 GINS1 TBPL1 GNAL ATIC LPIN1

Column: EMS85527-supplement-Supplementary_tables.xls-Supplementary_Table_4-Unnamed_89
Caption: cancer, which shows long latency periods before relapse27 (Fig. 3d – genes listed in **Supplementary Table 1**)
Genes (18): VCAN GTF3C3 KDM7A CA12 TMEM138 KITLG INSIG1 TFEB INSIG2 BUB1 CTSV ERH WNT11 GNAS S1PR3 ZFP36L1 CNOT2 NT5E

Column: EMS85527-supplement-Supplementary_tables.xls-Supplementary_Table_4-Unnamed_90
Caption: cancer, which shows long latency periods before relapse27 (Fig. 3d – genes listed in **Supplementary Table 1**)
Genes (17): HIF1A APOE NEIL3 ARHGAP21 GINS2 NUAK1 RAB8B CLIC3 PRR16 UBE2F SCGB1A1 ESPL1 ITPRIP GPR27 NETO2 PMEPA1 LDLR

Column: EMS85527-supplement-Supplementary_tables.xls-Supplementary_Table_4-Unnamed_91
Caption: cancer, which shows long latency periods before relapse27 (Fig. 3d – genes listed in **Supplementary Table 1**)
Genes (18): GSK3B SIX2 MBOAT2 KISS1R SCLY LSS IL32 EWSR1 CCNE2 EFNA1 EHF SDAD1 MCM2 KLF5 DRAM1 DPT TNFAIP8 COL4A5

Column: EMS85527-supplement-Supplementary_tables.xls-Supplementary_Table_4-Unnamed_92
Caption: cancer, which shows long latency periods before relapse27 (Fig. 3d – genes listed in **Supplementary Table 1**)
Genes (18): EXOSC1 WSCD1 TOR1AIP1 SH3KBP1 PSRC1 SPIN3 HACE1 SOX10 PNKD SOCS2 TNFRSF12A ARHGAP12 ZYX SMARCA4 MTUS1 TTC12 P2RY2 DHCR7

Column: EMS85527-supplement-Supplementary_tables.xls-Supplementary_Table_4-Unnamed_93
Caption: cancer, which shows long latency periods before relapse27 (Fig. 3d – genes listed in **Supplementary Table 1**)
Genes (18): TPM1 SHH HECA CCN1 ALKBH1 FMN2 ARHGEF7 TYMS UQCR10 PALM2AKAP2 SCD RARRES1 LDLR DCAF6 PROSER2 FCHSD2 MPDZ STAMBPL1

Column: EMS85527-supplement-Supplementary_tables.xls-Supplementary_Table_4-Unnamed_94
Caption: cancer, which shows long latency periods before relapse27 (Fig. 3d – genes listed in **Supplementary Table 1**)
Genes (16): FN1 PDGFRL TUBB4A PCDH1 HEY1 DDX11 ORC6 TIMCC SH3BP1 GTPBP10 FADS1 IGFL2 DLGAP5 PSMB3 FOLR1 LHFPL2

Column: EMS85527-supplement-Supplementary_tables.xls-Supplementary_Table_4-Unnamed_95
Caption: cancer, which shows long latency periods before relapse27 (Fig. 3d – genes listed in **Supplementary Table 1**)
Genes (16): IVL LIF ST6GALNAC3 RPS7 PHLDB2 CDK17 AURKB PAMR1 HJURP CXXC5 NRG1 DNAJC10 TUFT1 FNBP4 IMPDH1 AFG2A

Column: EMS85527-supplement-Supplementary_tables.xls-Supplementary_Table_4-Unnamed_96
Caption: cancer, which shows long latency periods before relapse27 (Fig. 3d – genes listed in **Supplementary Table 1**)
Genes (15): S100A11 PNLIPRP3 NNMT MAPRE3 IRS2 PDGFB SAC3D1 GOLGA7B OLFM4 VEGFA FUBP1 BARD1 KNL1 LRRN1 SEMA3G

Column: EMS85527-supplement-Supplementary_tables.xls-Supplementary_Table_4-Unnamed_97
Caption: cancer, which shows long latency periods before relapse27 (Fig. 3d – genes listed in **Supplementary Table 1**)
Genes (15): C14orf93 PDLIM4 ZMAT1 DCTPP1 TMEM154 RPL30 ERCC6L IL17RB G3BP1 FMN2 TMEM45B YIPF5 ZNF750 HDAC9 SEMA5A

Column: EMS85527-supplement-Supplementary_tables.xls-Supplementary_Table_4-Unnamed_98
Caption: cancer, which shows long latency periods before relapse27 (Fig. 3d – genes listed in **Supplementary Table 1**)
Genes (14): USF3 IGFL1 IL1B NOG PFKFB3 ISYNA1 MBOAT2 ANGPTL4 LRATD1 PLK4 SNAPC5 ATAD2 ZFP36L1 SPTSSA

Column: EMS85527-supplement-Supplementary_tables.xls-Supplementary_Table_4-Unnamed_99
Caption: cancer, which shows long latency periods before relapse27 (Fig. 3d – genes listed in **Supplementary Table 1**)
Genes (15): OTOS CILK1 DAB2 RPL35 INHBB BCL11A SACK1D NIPAL1 PGM2L1 SKP2 HEY1 KIF2C GART HS3ST3A1 TP53I11

Column: EMS85527-supplement-Supplementary_tables.xls-Supplementary_Table_4-Unnamed_100
Caption: cancer, which shows long latency periods before relapse27 (Fig. 3d – genes listed in **Supplementary Table 1**)
Genes (14): GDF9 WNT4 DAW1 FGF2 TRIB1 BOP1 CYP1B1 PHLDB1 SERPINB13 CDCA3 FBN1 LRAT INSR SFN

Column: EMS85527-supplement-Supplementary_tables.xls-Supplementary_Table_4-Unnamed_101
Caption: cancer, which shows long latency periods before relapse27 (Fig. 3d – genes listed in **Supplementary Table 1**)
Genes (14): PHACTR4 PSMG4 ENC1 NCOA7 JPH1 PKIA LRP8 GMFB CAMLG ALDH5A1 STMN1 SRSF10 SP1 BCHE

Column: EMS85527-supplement-Supplementary_tables.xls-Supplementary_Table_4-Unnamed_102
Caption: cancer, which shows long latency periods before relapse27 (Fig. 3d – genes listed in **Supplementary Table 1**)
Genes (14): ZBED4 TMEM45A PLAU SEMA3A KCTD15 ABCC2 GMPS KIFC1 DAB2 MXD1 SYNM GBP1 ERBB2 ZFC3H1

Column: EMS85527-supplement-Supplementary_tables.xls-Supplementary_Table_4-Unnamed_103
Caption: cancer, which shows long latency periods before relapse27 (Fig. 3d – genes listed in **Supplementary Table 1**)
Genes (14): SGO2 FERMT2 FLRT3 POLE2 SCG2 WWTR1 DUSP16 SGSM3 HNRNPAB NFKBIZ GINS3 GNAS KCTD6 GFPT2

Column: EMS85527-supplement-Supplementary_tables.xls-Supplementary_Table_4-Unnamed_104
Caption: cancer, which shows long latency periods before relapse27 (Fig. 3d – genes listed in **Supplementary Table 1**)
Genes (15): FGF19 MAP1LC3B PLXNA2 PDCD4 CDCA3 SERPINA3 UBXN4 TBXA2R THRA KLK7 TMEM154 CPA4 KHDRBS3 NOP10 RACK1

Column: EMS85527-supplement-Supplementary_tables.xls-Supplementary_Table_4-Unnamed_105
Caption: cancer, which shows long latency periods before relapse27 (Fig. 3d – genes listed in **Supplementary Table 1**)
Genes (15): DUSP6 PAPPA IL9R PPP1R13L TACC3 PKIB TUBB3 ARL6IP5 GSE1 SERPINE2 BCLAF1 LAMA5 GNPAT MCL1 MUC3B

Column: EMS85527-supplement-Supplementary_tables.xls-Supplementary_Table_4-Unnamed_106
Caption: cancer, which shows long latency periods before relapse27 (Fig. 3d – genes listed in **Supplementary Table 1**)
Genes (13): PTHLH RASGRF1 SPAG5 MAD2L1 DENND2B GTF3C4 DNAJC6 PAEP GINS1 PITX1 SOD2 TALDO1 ISL1

Column: EMS85527-supplement-Supplementary_tables.xls-Supplementary_Table_4-Unnamed_107
Caption: cancer, which shows long latency periods before relapse27 (Fig. 3d – genes listed in **Supplementary Table 1**)
Genes (14): SPSB1 E2F1 HDLBP EIF2B5 MFAP2 MTUS2 PRIM1 LIFR NOTCH1 MCM5 MOK ATRNL1 PTPRE TRIR

Column: EMS85527-supplement-Supplementary_tables.xls-Supplementary_Table_4-Unnamed_108
Caption: cancer, which shows long latency periods before relapse27 (Fig. 3d – genes listed in **Supplementary Table 1**)
Genes (12): DDX51 RAPGEF2 MARCO HELLS EIF4EBP1 TOP2A FAM167A PRC1 STON1 RRP12 ACVR1 DPY19L1

Column: EMS85527-supplement-Supplementary_tables.xls-Supplementary_Table_4-Unnamed_109
Caption: cancer, which shows long latency periods before relapse27 (Fig. 3d – genes listed in **Supplementary Table 1**)
Genes (14): HAS3 TBC1D9 SDC2 SACK1A MTFR2 DCLK1 CHCHD4 GSC HMGA1 RASEF LOXL2 RXRB TUBA4A HAUS8

Column: EMS85527-supplement-Supplementary_tables.xls-Supplementary_Table_4-Unnamed_110
Caption: cancer, which shows long latency periods before relapse27 (Fig. 3d – genes listed in **Supplementary Table 1**)
Genes (14): RASGRP1 HMMR POSTN GTF3C5 ARFGEF3 SKA3 TMEM131L TBC1D2 MMP14 CYP7B1 IQCF1 ASPM GOLGA4 GSK3B

Column: EMS85527-supplement-Supplementary_tables.xls-Supplementary_Table_4-Unnamed_111
Caption: cancer, which shows long latency periods before relapse27 (Fig. 3d – genes listed in **Supplementary Table 1**)
Genes (14): DLC1 ERG PDK4 CHD7 RBM27 MRGPRX3 WDHD1 SLIT2 CADM4 NRARP HNRNPA1 LY6E WWC1 CCN2

Column: EMS85527-supplement-Supplementary_tables.xls-Supplementary_Table_4-Unnamed_112
Caption: cancer, which shows long latency periods before relapse27 (Fig. 3d – genes listed in **Supplementary Table 1**)
Genes (14): TNFSF10 NUSAP1 WNT5A CDC20 GK2 KANK2 SLC25A37 HELLS DDOST HNRNPA2B1 ELF3 SRGN RHOB SIX2

Column: EMS85527-supplement-Supplementary_tables.xls-Supplementary_Table_4-Unnamed_113
Caption: cancer, which shows long latency periods before relapse27 (Fig. 3d – genes listed in **Supplementary Table 1**)
Genes (12): IBA57 SCARA3 ZBTB10 SLC37A2 TGFBR3 MYD88 GUCY1B1 KRT17 RND1 RAVER2 HNRNPH1 TLCD4

Column: EMS85527-supplement-Supplementary_tables.xls-Supplementary_Table_4-Unnamed_114
Caption: cancer, which shows long latency periods before relapse27 (Fig. 3d – genes listed in **Supplementary Table 1**)
Genes (12): CCDC85C NAV3 COX7A2 INHBA ZCCHC24 RRAD HNRNPM BGN F3 SEMA5B CTSD HES1

Column: EMS85527-supplement-Supplementary_tables.xls-Supplementary_Table_4-Unnamed_115
Caption: cancer, which shows long latency periods before relapse27 (Fig. 3d – genes listed in **Supplementary Table 1**)
Genes (14): GSDMB MELK DDI2 SOX4 ARHGAP28 NDRG1 BTG1 KNL1 CORO1C HNRNPR PEG10 ABHD15 DNAJC9 SYN2

Column: EMS85527-supplement-Supplementary_tables.xls-Supplementary_Table_4-Unnamed_116
Caption: cancer, which shows long latency periods before relapse27 (Fig. 3d – genes listed in **Supplementary Table 1**)
Genes (14): TLCD1 UBASH3B BRD9 SEMA3C HSD17B12 NOLC1 MYT1 GPX2 CCM2 RRM1 SPRR1A RUSC2 ANKRD28 MICAL2

Column: EMS85527-supplement-Supplementary_tables.xls-Supplementary_Table_4-Unnamed_117
Caption: cancer, which shows long latency periods before relapse27 (Fig. 3d – genes listed in **Supplementary Table 1**)
Genes (14): ZNF546 ZNF367 BRI3 HSPA14 TFF1 MAPK3 ANLN INO80C SERPINE1 RRAD NT5E CCL28 GK ZDHHC6

Column: EMS85527-supplement-Supplementary_tables.xls-Supplementary_Table_4-Unnamed_118
Caption: cancer, which shows long latency periods before relapse27 (Fig. 3d – genes listed in **Supplementary Table 1**)
Genes (13): HSPD1 SLC6A15 CMPK2 SGK1 SLAMF7 PES1 S100A4 SLC39A9 SAA1 EDN3 SERPINB4 NIP7 HIC2

Column: EMS85527-supplement-Supplementary_tables.xls-Supplementary_Table_4-Unnamed_119
Caption: cancer, which shows long latency periods before relapse27 (Fig. 3d – genes listed in **Supplementary Table 1**)
Genes (14): HEG1 PNRC1 CD44 DNAJA1 MCM6 CIBAR1 RAB7A ERBB4 PSRC1 HSPE1 CD1D SH3RF1 IL1RN ODC1

Column: EMS85527-supplement-Supplementary_tables.xls-Supplementary_Table_4-Unnamed_120
Caption: cancer, which shows long latency periods before relapse27 (Fig. 3d – genes listed in **Supplementary Table 1**)
Genes (13): HSD17B2 TMT1A OXSR1 TOP2A SRSF11 SLC20A1 METTL21A DLK2 NRTN ST14 TRMT2A KCNIP3 SKIL

Column: EMS85527-supplement-Supplementary_tables.xls-Supplementary_Table_4-Unnamed_121
Caption: cancer, which shows long latency periods before relapse27 (Fig. 3d – genes listed in **Supplementary Table 1**)
Genes (13): FAM171A1 SCIN UBE2G2 NAMPT RPL37 RET MMP7 IARS1 SLC26A2 DRP2 MELK MASTL SV2C

Column: EMS85527-supplement-Supplementary_tables.xls-Supplementary_Table_4-Unnamed_122
Caption: cancer, which shows long latency periods before relapse27 (Fig. 3d – genes listed in **Supplementary Table 1**)
Genes (14): VLDLR FOXM1 INHBC NR4A2 TNFSF10 HAS2 PLA2G5 IFRD1 SLC7A1 MACIR EGR1 SRRT CD274 ATP2B4

Column: EMS85527-supplement-Supplementary_tables.xls-Supplementary_Table_4-Unnamed_123
Caption: cancer, which shows long latency periods before relapse27 (Fig. 3d – genes listed in **Supplementary Table 1**)
Genes (14): SERPINA3 IP6K1 PHLDA1 LAMA1 SEMA3E WDHD1 SLC7A5 ST6GALNAC5 FAS NICOL1 SAMD1 PUS1 AFAP1L2 FGF9

Column: EMS85527-supplement-Supplementary_tables.xls-Supplementary_Table_4-Unnamed_124
Caption: cancer, which shows long latency periods before relapse27 (Fig. 3d – genes listed in **Supplementary Table 1**)
Genes (14): LRIG1 STYX ZNF460 GRB10 ELP1 KITLG SLC7A6 CXCL3 POLE2 CCDC102B ADAMTSL4 PHF5A POLQ PHLDA2

Column: EMS85527-supplement-Supplementary_tables.xls-Supplementary_Table_4-Unnamed_125
Caption: cancer, which shows long latency periods before relapse27 (Fig. 3d – genes listed in **Supplementary Table 1**)
Genes (14): CCNE1 DICER1 OSGIN2 SMAD7 PNLIPRP3 SERP1 GSDMC CCNF ILF3 LRP4 PI3 EDNRA LBH TRAIP

Column: EMS85527-supplement-Supplementary_tables.xls-Supplementary_Table_4-Unnamed_126
Caption: cancer, which shows long latency periods before relapse27 (Fig. 3d – genes listed in **Supplementary Table 1**)
Genes (14): MYBL2 ATXN3L PRIM2 SPPL2B SACK1A SPTSSA PIK3CD SPATC1L SUGCT TMPO TBX1 SMOX TMEM97 ENPP2

Column: EMS85527-supplement-Supplementary_tables.xls-Supplementary_Table_4-Unnamed_127
Caption: cancer, which shows long latency periods before relapse27 (Fig. 3d – genes listed in **Supplementary Table 1**)
Genes (13): AQP3 CCL2 SMAD6 PIM1 PHLDA2 BMP7 TNS1 DIAPH3 SPOUT1 CTSC IMP4 SNAI2 COL8A1

Column: EMS85527-supplement-Supplementary_tables.xls-Supplementary_Table_4-Unnamed_128
Caption: cancer, which shows long latency periods before relapse27 (Fig. 3d – genes listed in **Supplementary Table 1**)
Genes (13): SMAD4 GUCA1A IGFBP5 FAM24B MFHAS1 GDF15 HMGB2 INCENP IL23A SPECC1 FMR1 COL8A1 NAT10

Column: EMS85527-supplement-Supplementary_tables.xls-Supplementary_Table_4-Unnamed_129
Caption: cancer, which shows long latency periods before relapse27 (Fig. 3d – genes listed in **Supplementary Table 1**)
Genes (13): PLAUR SGO1 ALDH1B1 SPEN STK35 ADAM15 CXCL14 WFDC12 PTGS2 IPO7 KLK10 CRELD2 POLA2

Column: EMS85527-supplement-Supplementary_tables.xls-Supplementary_Table_4-Unnamed_130
Caption: cancer, which shows long latency periods before relapse27 (Fig. 3d – genes listed in **Supplementary Table 1**)
Genes (14): PLXNA2 HECW2 NUP62 HSF1 RFC5 CDC20 SERPINB13 CHI3L2 MYCL ZDHHC23 MCF2 STAT1 SPHK1 AEN

Column: EMS85527-supplement-Supplementary_tables.xls-Supplementary_Table_4-Unnamed_131
Caption: cancer, which shows long latency periods before relapse27 (Fig. 3d – genes listed in **Supplementary Table 1**)
Genes (13): EBNA1BP2 DIS3L TLCD4 E2F7 FKBP4 BMP2 MNS1 CLCA2 JMJD6 CYB5R2 PNMA2 SPSB1 CYP2B6

Column: EMS85527-supplement-Supplementary_tables.xls-Supplementary_Table_4-Unnamed_132
Caption: cancer, which shows long latency periods before relapse27 (Fig. 3d – genes listed in **Supplementary Table 1**)
Genes (13): STARD13 CTSE JUNB MKI67 KLRC4 HES4 PPBP LYPD6 HAND2 F11R FANCG DSG3 PRDM1

Column: EMS85527-supplement-Supplementary_tables.xls-Supplementary_Table_4-Unnamed_133
Caption: cancer, which shows long latency periods before relapse27 (Fig. 3d – genes listed in **Supplementary Table 1**)
Genes (13): SFRP1 STK38L TMEM106C PPIF SHMT1 SSR3 ZNF385B NHLH2 EHD1 EXOSC4 CXCL2 HMGB2 RNASEH2A

Column: EMS85527-supplement-Supplementary_tables.xls-Supplementary_Table_4-Unnamed_134
Caption: cancer, which shows long latency periods before relapse27 (Fig. 3d – genes listed in **Supplementary Table 1**)
Genes (12): TNNT2 UCHL3 TGFB2 CLCA2 MMP15 PRC1 KCNK5 CCDC86 PPP1R15A TMEM156 NECTIN3 UBASH3B

Column: EMS85527-supplement-Supplementary_tables.xls-Supplementary_Table_4-Unnamed_135
Caption: cancer, which shows long latency periods before relapse27 (Fig. 3d – genes listed in **Supplementary Table 1**)
Genes (12): MSX2 TUBA4A TAGLN SELENOH CDT1 MRAS PRNP TMEM119 SEMA6D FOLH1 KCTD9 ARSJ

Column: EMS85527-supplement-Supplementary_tables.xls-Supplementary_Table_4-Unnamed_136
Caption: cancer, which shows long latency periods before relapse27 (Fig. 3d – genes listed in **Supplementary Table 1**)
Genes (11): GLDC POGLUT2 SGSM2 MAPK4 TRPM1 UQCC2 NDC1 MYB KIF4A DHX37 TBC1D2B

Column: EMS85527-supplement-Supplementary_tables.xls-Supplementary_Table_4-Unnamed_137
Caption: cancer, which shows long latency periods before relapse27 (Fig. 3d – genes listed in **Supplementary Table 1**)
Genes (12): NASP PGP TRIM22 KIF20A TRPA1 SERPINB13 TGFBI IGFBP3 PTGS2 FMN2 ADRB2 FBN2

Column: EMS85527-supplement-Supplementary_tables.xls-Supplementary_Table_4-Unnamed_138
Caption: cancer, which shows long latency periods before relapse27 (Fig. 3d – genes listed in **Supplementary Table 1**)
Genes (12): DNM3 PTHLH APOO NEFL PDE1C ADRM1 KIFC1 PHLDA1 THBS1 POLR1G ALG12 SPOCK3

Column: EMS85527-supplement-Supplementary_tables.xls-Supplementary_Table_4-Unnamed_139
Caption: cancer, which shows long latency periods before relapse27 (Fig. 3d – genes listed in **Supplementary Table 1**)
Genes (12): PCDH9 NETO2 ATP8A2 TMC7 RRP7A IRAK1 GREM1 CEP55 PTPRE KIN TACC3 DEPDC1B

Column: EMS85527-supplement-Supplementary_tables.xls-Supplementary_Table_4-Unnamed_140
Caption: cancer, which shows long latency periods before relapse27 (Fig. 3d – genes listed in **Supplementary Table 1**)
Genes (12): UTP4 NUF2 GPNMB CDCA8 PTX3 NIN BDNF TMCC1 NDUFAF8 LAPTM4A LIMD2 TUFT1

Column: EMS85527-supplement-Supplementary_tables.xls-Supplementary_Table_4-Unnamed_141
Caption: cancer, which shows long latency periods before relapse27 (Fig. 3d – genes listed in **Supplementary Table 1**)
Genes (12): PMEPA1 HSPA8 ZWINT PLEKHF2 PSMB1 PVR LDHA EBI3 NUP155 EXOSC9 HSD17B7 ATAD2

Column: EMS85527-supplement-Supplementary_tables.xls-Supplementary_Table_4-Unnamed_142
Caption: cancer, which shows long latency periods before relapse27 (Fig. 3d – genes listed in **Supplementary Table 1**)
Genes (12): MBOAT1 SORT1 CDCA2 SERPINB2 SKP2 PANX1 MCCC2 FANCF TNFAIP8 RAPH1 TOMM40 LMAN2

Column: EMS85527-supplement-Supplementary_tables.xls-Supplementary_Table_4-Unnamed_143
Caption: cancer, which shows long latency periods before relapse27 (Fig. 3d – genes listed in **Supplementary Table 1**)
Genes (12): TNFRSF12A TOP2A GLIPR1 BSPRY LNPEP RRP9 CHML KRT6B LEMD1 ZNF169 CLIC5 KBTBD8

Column: EMS85527-supplement-Supplementary_tables.xls-Supplementary_Table_4-Unnamed_144
Caption: cancer, which shows long latency periods before relapse27 (Fig. 3d – genes listed in **Supplementary Table 1**)
Genes (12): S100A6 LRRC1 TPPP MCM7 IRF6 PIDD1 DYNLT1 TSPAN15 TPM1 RASSF6 UCK2 BRCA1

Column: EMS85527-supplement-Supplementary_tables.xls-Supplementary_Table_4-Unnamed_145
Caption: cancer, which shows long latency periods before relapse27 (Fig. 3d – genes listed in **Supplementary Table 1**)
Genes (12): DONSON EVA1A TSPAN2 ARF3 LRRC40 CDC6 PCNA CXCL1 SHC4 NEK2 HSPB7 SDC1

Column: EMS85527-supplement-Supplementary_tables.xls-Supplementary_Table_4-Unnamed_146
Caption: cancer, which shows long latency periods before relapse27 (Fig. 3d – genes listed in **Supplementary Table 1**)
Genes (12): APOE PKNOX2 LSM2 FANCA CIP2A PCOLCE2 TPM1 SDC4 ADGRG1 BLNK CDC20 TUBA4A

Column: EMS85527-supplement-Supplementary_tables.xls-Supplementary_Table_4-Unnamed_147
Caption: cancer, which shows long latency periods before relapse27 (Fig. 3d – genes listed in **Supplementary Table 1**)
Genes (12): CNN2 CENPU LUC7L NCOR2 FAU PDE8A ARHGAP11A LYVE1 TUFT1 RIMS2 SEMA4B RYR2

Column: EMS85527-supplement-Supplementary_tables.xls-Supplementary_Table_4-Unnamed_148
Caption: cancer, which shows long latency periods before relapse27 (Fig. 3d – genes listed in **Supplementary Table 1**)
Genes (10): DNPH1 PEG10 KIF18A SOX9 RAB5A NSD2 SEMA4C ANXA8L1 UCK2 PLIN3

Column: EMS85527-supplement-Supplementary_tables.xls-Supplementary_Table_4-Unnamed_149
Caption: cancer, which shows long latency periods before relapse27 (Fig. 3d – genes listed in **Supplementary Table 1**)
Genes (12): MAN1B1 SERPINB1 NEDD4L CENPN ADGRG6 TAGLN RNASE7 PFKFB3 PTGS2 RAI2 RASSF3 ULK1

Column: EMS85527-supplement-Supplementary_tables.xls-Supplementary_Table_4-Unnamed_150
Caption: cancer, which shows long latency periods before relapse27 (Fig. 3d – genes listed in **Supplementary Table 1**)
Genes (10): S100A8 PHF10 NREP PPP1R15A USP53 BCL11A RFTN1 SLC25A15 MAP3K12 SERPINB2

Column: EMS85527-supplement-Supplementary_tables.xls-Supplementary_Table_4-Unnamed_151
Caption: cancer, which shows long latency periods before relapse27 (Fig. 3d – genes listed in **Supplementary Table 1**)
Genes (12): PHF2 CCDC28B KRT80 LAMTOR2 VASN SERPINB3 DUOX1 HMMR KLHL29 SIVA1 ZNF335 CENPK
